Gene lists read by software from the paper's tables and supplementary files (Rummagene). Names were converted to human gene symbols, whatever the organism studied; row order is not kept.

Genes (9): RPUSD4, NSUN4, METTL15, MRM1, TRMT2B, TFB1M, TRMT61B, MRM3, MRM2
Column: cells-09-02181.nxml--Enzyme_Responsible_for_Mitochondrial_rRNA_Modification
Caption: completed [9,10,11,12,13], allowing us to summarize the entire inventory of mammalian mt-RNA modification machinery (**Table 1**)  Enzymes responsible for the modification of mammalian mitochondrial rRNA (human numbering)TRMT2BMETTL15NSUN4TFB1MTRMT61BMRM1MRM2MRM3RPUSD4

Paper: PMC7600485
